Paper: PMC3355027
Source: Rummagene, which extracts columns of genes from supplementary tables. Genes are given as human symbols even where the study used another organism, and not in the table's order.

Column: 1471-2172-13-12-S5.XLS-Supplementary_file_3-Symbol; 1471-2172-13-12-S4.XLS-Supplementary_file_2-Symbol; 1471-2172-13-12-S3.XLS-Supplementary_file_1-Symbol
Caption: Additional file 5Files S3. Each of these files contain 4 columns. The first is the Affymetrix probe set id, the second columns gives the Euclidean distance to the gene expression profile of interest (file 1: CCL1, file 2: IL-2, file 3: EGR1). The third and fourth columns show the corresponding gene symbol and description respectively  Click here for file
Genes (422): ABLIM1 ABTB2 ACAT2 ADCYAP1 ADD3 ADORA2B AGK ALDH1A2 ALOX5AP AMPD3 ANKRD37 ANTXR2 ANXA1 APOBEC3B APOL2 APOL3 APOL6 ARAP2 ARHGAP31 ARHGEF26 ARPC5 ARPP21 ASAP1 ATF3 ATP2B4 ATP9A BACH2 BATF3 BCL11A BCL11B BCL2A1 BCL2L1 BCL2L11 BCL6 BHLHE40 BIN1 BIRC3 BTG1 C9 CASP10 CASP6 CCDC88A CCL1 CCNE2 CCNG2 CD1A CD1B CD1C CD1E CD226 CD27 CD300A CD40LG CD55 CD69 CD82 CD83 CD84 CD8B CDKN1A CELF2 CEP70 CFLAR CGA CHEK2 CHI3L2 CHRNA3 CHRNA9 CLEC2B COA1 CRTAM CSF2 CSRNP1 CTTN CXCL10 CXCL8 CXCL9 CXCR4 CYLD DDIT3 DENND4A DENND5A DHX9 DKC1 DMBT1 DNTT DPF3 DPYSL2 DRAXIN DTL DTX3L DUSP10 DUSP2 DUSP22 DUSP4 DUSP5 DUSP6 E2F2 E2F7 EFEMP1 EFHD2 EGR1 EGR2 EGR3 EMP3 ENPP1 EOMES EPAS1 EPSTI1 ETV5 ETV6 EVI2A F5 FAS FASLG FCMR FGF9 FYB1 GBP1 GBP2 GBP3 GBP4 GBP5 GEM GFOD1 GIMAP1 GIMAP2 GIMAP4 GJA3 GLRX GNAQ GNG4 GPR157 GPR18 GPR68 GPR84 GRK3 GZMB H3-3A H4C6 HCAR1 HCK HEG1 HES1 HHIP HIVEP2 HIVEP3 HK2 HLA-A HLA-B HLA-E HLA-F HLA-G HMGB3 HMGCS1 HPGD HSD17B6 HSP90B1 HSPA5 HYLS1 ICOS ID2 IDH1 IER2 IER3 IFI44 IFIH1 IFIT3 IFITM1 IFNG IGF1R IL16 IL2 IL21R IL23A IL2RA IL3 IL31RA IL4R IL7R INPP1 IQGAP2 IRF1 IRF2 IRF8 IRF9 ISG20 ISM1 ITK JAK3 JAM2 JAZF1 KDSR KIF3B KLF10 KLF2 KLF3 KLF6 LAMP3 LCP2 LDLRAD4 LEF1 LPAR5 LRRC8C LSS LTB LYST MAFF MAP2K3 MAP2K6 MB MBOAT2 MCL1 MGAT4A MGLL MMP10 MRPL39 MRTO4 MT1H MT1HL1 MT1X MT2A MYC NAMPT NCOA7 NDFIP2 NDRG1 NEIL3 NEURL1B NEXMIF NEXN NFATC1 NFE2L3 NFKB1 NFKBIA NINJ1 NLRC3 NLRC5 NOLC1 NOP16 NR4A1 NR4A2 NR4A3 NREP NUCB2 OAS3 OPTN OSBPL3 P2RY8 PARP14 PARP9 PCOLCE2 PDCD6IP PDE4DIP PDGFA PDGFC PEAK1 PECAM1 PELI2 PGLYRP4 PHLDA1 PIK3C2B PIK3R3 PIM3 PKIA PLAU PLCH1 PLEK PLEKHA2 PMEPA1 PNO1 POLR1B POLR3D PPAN PPP1R16B PPP3CA PRKAR2B PRKCE PRKCH PRPF18 PSIP1 PSMB4 PSMB9 PTGER3 PTPN3 PTPRE PUDP RAB8B RAG2 RAP1GAP RAP1GAP2 RASGRP1 RCBTB2 RCL1 REL RGL4 RGS16 RHBDL2 RHOB RHOU RIGI RIPOR2 RNF144A RPL27A RPL38 RPLP2 RPS11 RRAS2 RRP12 RUNX1 RUNX2 RUNX3 RXRA S1PR3 SAMD13 SAMD9L SAMSN1 SBK1 SCARB2 SCD SCG2 SCML1 SCN3A SERPINB2 SERPINE2 SFN SGK1 SH2B3 SH2D1A SH2D2A SH3BP5 SIRPG SLAMF7 SLAMF8 SLC16A6 SLC22A1 SLC2A14 SLC2A3 SLC31A2 SLC43A3 SNN SOCS1 SP110 SPRED2 SSBP2 ST6GAL1 ST8SIA4 STAG3 STAT1 STAT3 STAT4 STAU2 STK17A STMN3 STX11 SYNE3 TAGAP TAL1 TAP1 TAP2 TAPBPL TBC1D20 TCF12 TENT5C TFDP2 THEMIS TIAM1 TIMP1 TIMP2 TKTL1 TMEM120A TMEM200A TNFAIP3 TNFRSF10B TNFRSF21 TNFRSF4 TNFSF10 TNFSF14 TNFSF8 TNS3 TOX2 TPST2 TRA TRAF1 TRAF3IP2 TRAF3IP3 TRAF4 TRAFD1 TRAM2 TRAT1 TRERF1 TRIB1 TRIB3 TRIM21 TRIM22 TRIM38 TRIM69 TSHR TXNDC5 UBE2L6 UBE4B VANGL1 VASH2 VAV3 VCAM1 VEGFA VMP1 WARS1 WDR43 XAF1 XCL1 XIRP1 YWHAE ZC3H12A ZFP36L1 ZFYVE21 ZNF280D ZNF480 ZNF652 ZNF697 ZNFX1 ZNRF1
